Source: Rummagene, which extracts columns of genes from supplementary tables. Genes are given as human symbols even where the study used another organism, and not in the table's order.

Genes (41): LAMA2, COL5A1, SERPIND1, COL5A3, CTHRC1, EMILIN2, COL23A1, S100A11, AGT, CST3, FGF2, MATN2, COMP, ITIH4, ANXA3, SERPINB1, AEBP1, TGM2, LMAN1, SERPINC1, S100A6, SPARC, EGLN3, CTSZ, S100A8, S100A9, SERPINA6, F2, MMRN2, VWA1, MFGE8, TNFSF13, WNT11, CTSB, TNC, C17orf58, PCOLCE, CSPG4, COL8A1, COL5A2, C1QB
Column: v1.xml-Table_2-Gene_name

Paper: PMC10081826
